Paper: PMC11294368 (part 2 of 2)
Source: Rummagene, which extracts columns of genes from supplementary tables. Genes are given as human symbols even where the study used another organism, and not in the table's order.

Column: 41598_2024_68439_MOESM14_ESM.xlsx-Common_Cluster_hg38-Gene
Genes (1257): AAK1, AARS1, ABCA2, ABCG1, ABHD2, ABTB3, ACER3, ACHE, ACTG1, ACTL6A, ACTR3B, ADAM19, ADAM22, ADAM9, ADAMTS17, ADAMTS5, ADAMTS9, ADCY8, ADGRA3, ADGRB3, ADGRE3, ADGRE5, ADGRG1, ADGRG6, ADGRL2, ADGRL3, ADM, ADNP, ADRA1B, AGAP1, AGO2, AHNAK, AHR, AIF1L, AJUBA, AKAP13, AKR1C3, AKT1S1, ALDH3B2, ANGPTL4, ANK3, ANKRD11, ANKRD13A, ANKRD24, ANKRD26, ANO10, ANO6, ANO7, ANP32A, ANXA10, AP1M2, AP3S1, AP3S2, APBA2, APC2, APOBEC2, ARFGEF3, ARHGAP12, ARHGAP15, ARHGAP23, ARHGAP26, ARHGAP27, ARHGAP44, ARHGAP45, ARHGAP5, ARHGEF10, ARHGEF17, ARHGEF6, ARID1B, ARID3A, ARID5B, ARMCX2, ARNT, ARPIN-AP3S2, ARPP21, ARRB1, ARRDC2, ASB4, ASCL1, ASGR1, ASXL3, ATAT1, ATF4, ATF7, ATF7-NPFF, ATG7, ATOSA, ATOSB, ATP1B2, ATP8B3, ATP8B4, ATRN, ATRNL1, ATXN1, ATXN7, AUTS2, B4GALNT3, BACH1, BACH2, BAIAP3, BARX2, BAZ1B, BBX, BCAR3, BCAS3, BCL11B, BCL2L1, BCL6, BCL6B, BCL9L, BCOR, BDNF, BEAN1, BEST1, BHLHE22, BHLHE40, BLCAP, BLTP3B, BMI1, BMP7, BNC2, BOC, BRCA1, BRINP2, BRPF1, BRSK2, BSX, BTBD2, C14orf39, C17orf58, C19orf25, C19orf81, C22orf39, C3, C5orf22, C5orf46, C8orf34, C8orf82, CA12, CAB39, CAB39L, CABP1, CACHD1, CACNA1B, CACNA1G, CACNA1I, CACNA1S, CACNA2D3, CACNA2D4, CACNB1, CACNB2, CACNG8, CAGE1, CALCOCO2, CANT1, CAPN2, CARMIL1, CASKIN1, CASZ1, CATSPERQ, CBX4, CCAR1, CCDC120, CCDC125, CCDC183, CCDC33, CCDC47, CCDC61, CCDC80, CCDC91, CCND3, CCNT2, CCR10, CD177, CD38, CD3E, CD40, CD5, CD69, CDC25B, CDC37, CDC42EP1, CDH15, CDH22, CDK19, CDK2AP2, CDK4, CDK6, CDK8, CDKAL1, CECR2, CELF4, CELSR2, CENPF, CEP128, CEP250, CERS1, CFAP298-TCP10L, CFAP52, CFAP58, CHD3, CHD4, CHID1, CHN2, CHRNB4, CIC, CILK1, CISD3, CKAP4, CLASP1, CLDN15, CLEC16A, CLEC3B, CLK3, CLMN, CLNK, CLPB, CMIP, CMSS1, CNOT9, CNPY1, CNR1, CNTFR, CNTNAP1, COBL, COBLL1, COL11A2, COL18A1, COL21A1, COL23A1, COL27A1, COL2A1, COL7A1, COLEC10, COLEC12, COMMD1, COMMD3-BMI1, CORO2B, CORO6, CORO7, CORO7-PAM16, COX6B2, COXFA4L2, CPAMD8, CPEB3, CPEB4, CPLX1, CPM, CPNE2, CPNE6, CPT1C, CPT2, CRACDL, CRACR2B, CRCT1, CRIP2, CRISPLD2, CRLF1, CSDE1, CSMD2, CSNK2A1, CSNK2A3, CSPG4, CTBP2, CTCF, CTNNA1, CTXN1, CUBN, CUL1, CUL4B, CXXC5, CYP26B1, CYP27B1, DAB1, DACH1, DAG1, DALRD3, DBF4, DBP, DCAF5, DCBLD1, DCLK1, DCUN1D3, DDAH1, DDB2, DDN, DEPDC1B, DGKD, DGKH, DGKI, DHRS1, DHX9, DIAPH1, DIO3, DIPK2B, DISP1, DIXDC1, DLC1, DLGAP4, DLL4, DLX4, DMD, DMRTC1, DMRTC1B, DNAJC14, DNAJC18, DNMT3A, DOCK7, DOCK8, DOK7, DQX1, DSCAM, DSCAML1, DSP, DST, DUSP15, DUSP9, DYNC1I1, DYNC1LI2, DYRK2, DYSF, EBF1, EBI3, ECH1, EDAR, EEF1A1, EEFSEC, EFNA2, EGFL8, EGFR, EGLN3, EHD4, EIF1AX, EIF2B5, EIF4E3, EIF4G3, ELF2, ELFN2, ELN, ELOVL2, ELP4, EML2, ENPEP, ENPP1, ENTPD2, EP300, EPB41L1, EPC1, EPHA3, ERBB2, ERC1, ERCC1, ERCC6L2, ERGIC1, ERI2, ESPN, ESRP1, ESRRG, ESYT1, EVA1C, EVI5L, EVPL, EWSR1, EXOC3L2, EXOC3L4, EXOC4, EXOSC7, EXT1, EYA1, F12, FAAP20, FAM131A, FAM163A, FAM168B, FAM174B, FAM178B, FAM181A, FAM193B, FAM222A, FAM81A, FAM89B, FANCD2, FARP1, FBL, FBLN2, FBN3, FBXL15, FBXL19, FBXL7, FCGBP, FGF11, FGF12, FGF22, FGFRL1, FIBP, FILIP1L, FKBP14, FKBP5, FKBP9, FLACC1, FLNB, FLT4, FMN2, FN1, FNDC3A, FOXA2, FOXG1, FOXN1, FOXN3, FOXN4, FOXP1, FOXP2, FRAT2, FRMD4B, FRMD6, FRMPD3, FRY, FRZB, FSTL3, FSTL4, FTH1, FZD10, GAB1, GABARAPL1, GABRA2, GABRB1, GALNT18, GALNT3, GALNT9, GAREM1, GATA3, GATA6, GBF1, GBP2, GBP7, GCNT1, GDAP1, GDF1, GDF6, GFRA1, GGTA1, GIPR, GIT1, GJB1, GLB1, GLDC, GLI2, GLI3, GLIS1, GLIS2, GLRA2, GLS2, GMDS, GNAI1, GNAI2, GNG4, GOLGA3, GOLGA6L2, GORASP2, GPC6, GPR101, GPR108, GPR88, GRAMD1B, GRHL3, GRID2, GRIK4, GRIN1, GRIN2C, GRIN2D, GSE1, GSK3B, GULP1, H2BC26, HCK, HDAC9, HDGF, HECA, HERC1, HERC3, HHAT, HHLA2, HIP1R, HIRA, HIVEP3, HNF1A, HNF4A, HNRNPA1, HNRNPA1L3, HNRNPDL, HNRNPL, HNRNPR, HOMER3, HOOK2, HPGD, HPS4, HPSE2, HSD11B1L, HSD17B1, HYAL2, HYOU1, ICAM3, ICAM5, ICE2, ID4, IFRD1, IFT43, IGF2, IGFBP5, IGLON5, IKZF2, IL1RN, INS-IGF2, INSM1, INTS12, INTU, IPMK, IPO11, IQANK1, IQCJ-SCHIP1, IRAG1, IRS2, ITGAX, ITGB1, JADE2, JAM3, JARID2, JAZF1, JMJD1C, KANK1, KANSL2, KAT2B, KAZN, KBTBD2, KCNA2, KCNC3, KCNH4, KCNJ10, KCNK12, KCNMA1, KCNMB2, KCNN3, KCNV1, KCP, KCTD1, KCTD3, KDM2B, KDM3A, KDM4C, KDM4D, KDM6A, KIAA1958, KIRREL1, KISS1R, KLC2, KLF16, KLHL14, KLHL28, KLHL40, KLK4, KMO, KMT2A, KMT2B, KREMEN2, KRT17, KRT19, KRT8, KSR2, L3MBTL1, LAMB4, LAMC2, LARS2, LCLAT1, LCN15, LDLRAD3, LEPR, LGALS1, LGI1, LHFPL1, LHX2, LHX5, LIN28A, LIN28B, LMO3, LMTK3, LOX, LOXL2, LPIN2, LPP, LRIG3, LRMDA, LRP1, LRP2, LRP4, LRRC14, LRRC24, LRRC43, LRRK2, LSM14A, LSR, LUC7L3, LVRN, LYVE1, MACF1, MACO1, MACROD1, MAEA, MAGED1, MAGED2, MAGED4B, MAGI2, MAL2, MAML2, MAN1A2, MAP1A, MAP2K6, MAP3K20, MAP4K4, MAP7D2, MARK1, MARK4, MAST1, MATCAP1, MATN4, MBD2, MCF2L, MDGA1, ME3, MECOM, MECP2, MED13L, MEDAG, MEF2C, MEGF6, MEX3D, MFN2, MGAT1, MGST1, MGST2, MID1, MIDEAS, MIGA1, MINDY2, MIPOL1, MKLN1, MKNK2, MLC1, MLXIP, MMEL1, MMP21, MMP28, MNT, MORN5, MPP2, MPV17L2, MPZL2, MRNIP, MRPL44, MSH2, MSN, MSRA, MTCL2, MTMR12, MTPN, MTSS1, MUC5AC, MXI1, MYBPC2, MYCBP2, MYCN, MYDGF, MYH14, MYH15, MYO15A, MYO1A, MYO1E, MYO3B, MYO5C, MYOD1, MYOF, N4BP1, NACC2, NAGS, NAT16, NBEAL1, NBN, NCAM2, NCMAP, NCOA2, NDE1, NEDD4L, NEK11, NEK9, NEO1, NEURL4, NFE2L1, NFIA, NFIC, NFIL3, NFIX, NFX1, NHERF1, NHS, NHSL2, NIBAN2, NIPA1, NIPAL1, NKX2-4, NLGN1, NLRC4, NLRP1, NLRP6, NMNAT2, NOL3, NOL4L, NOS1AP, NOTCH3, NOXO1, NPAS1, NPAS3, NPEPPS, NPHS1, NPIPA2, NPIPA3, NPIPA5, NPIPB11, NPIPB12, NPIPB13, NPIPB3, NPIPB4, NPIPB5, NPIPB6, NPIPB8, NPIPB9, NPNT, NR1H2, NR2F1, NR2F2, NR3C1, NR3C2, NREP, NRG1, NRG3, NRTN, NRXN1, NRXN2, NRXN3, NT5DC1, NT5DC3, NTM, NTN1, NTRK3, NUCB2, NUCLEOLIN, NUMBL, NUP153, NUP93, NUP98, NXN, NXPH4, OARD1, OLFM1, ONECUT2, OPCML, OPRL1, OSBPL6, OSBPL9, OTOGL, OTUB1, OVOL1, OXR1, P3H2, PACSIN1, PACSIN2, PADI3, PAH, PALM2AKAP2, PAM, PANK1, PARP6, PARP9, PAX2, PAX3, PAX5, PAX6, PAX7, PAX8, PAX9, PBX1, PCDH11Y, PCDHGA1, PCDHGA2, PCDHGA3, PCDHGA4, PCDHGA5, PCDHGA6, PCDHGA7, PCDHGA8, PCDHGB1, PCDHGB2, PCDHGB3, PCDHGB4, PCNX1, PDE10A, PDE1B, PDE3B, PDE4A, PDE6A, PDE8B, PDHB, PDLIM2, PDLIM7, PEG10, PER1, PFKFB3, PFKP, PGA3, PGA4, PGAP3, PHACTR2, PHC2, PHF21A, PHF21B, PIERCE1, PIGY, PIK3CB, PIK3R5, PIM1, PINX1, PIP5K1B, PITX1, PJA1, PKD1L2, PLA2G3, PLCB4, PLCE1, PLCH1, PLCL2, PLCXD1, PLEC, PLEKHA7, PLEKHA8, PLEKHM1, PLEKHM3, PLEKHO1, PLIN3, PLXNB3, PNCK, PNKP, PNPLA1, PNPLA2, POLA1, POLE2, POLR1D, POP4, PPFIBP2, PPHLN1, PPL, PPM1G, PPM1H, PPP2R5E, PRAF2, PRCD, PRDM16, PRICKLE2, PRKAG2, PRKAR2B, PRKCG, PRKG1, PROM1, PRPF19, PRR12, PRR15L, PRRC2B, PRRT2, PRUNE2, PSD, PSD2, PSKH1, PSTPIP2, PTCH1, PTEN, PTGES, PTGFRN, PTGR3, PTK7, PTMA, PTPN14, PTPN3, PTPRC, PTPRD, PTPRJ, PTPRK, PTPRN2, PTRH1, PYURF, RAB11FIP4, RAB9B, RABGEF1, RAC1, RAD51B, RAI1, RAP1GAP, RARA, RARB, RARG, RASSF2, RBFOX1, RBFOX2, RBM20, RBM47, RBMS1, RBMS3, RCC2, RDH10, RELA, REM2, RERE, RERG, REST, RETREG1, REV3L, RHOBTB3, RLF, RMI2, RNF10, RNF11, RNF14, RNF183, RNF220, RNPEP, ROBO2, RORB, RPL22, RPL26L1, RPL36, RPN1, RPS11, RPS6KA2, RREB1, RSF1, RSPO1, RSRC1, RTBDN, RTN4IP1, RTN4RL1, RUFY1, RXRG, S100A1, S100A13, S100A2, S100A4, S100P, SAE1, SALL3, SATB2, SAXO5, SBNO2, SCARB1, SCRT1, SCRT2, SDC2, SDK1, SDK2, SEC14L4, SEC14L5, SEL1L3, SELENBP1, SEMA3F, SEMA4B, SEMA5A, SEMA5B, SEMA6B, SERPINB2, SETD7, SF3B2, SFSWAP, SGCD, SGCZ, SH2B2, SH3GL3, SH3PXD2A, SH3RF1, SHANK1, SHH, SHISA6, SHOC1, SHOX2, SHROOM2, SHROOM3, SIK1, SIM2, SIPA1, SIPA1L2, SIRAL1, SKOR1, SLBP, SLC12A5, SLC16A2, SLC1A2, SLC1A3, SLC20A2, SLC22A31, SLC24A2, SLC24A3, SLC25A25, SLC25A4, SLC25A51, SLC27A1, SLC29A4, SLC2A4RG, SLC30A9, SLC34A3, SLC35F3, SLC38A3, SLC38A5, SLC39A2, SLC39A6, SLC44A1, SLC45A4, SLC48A1, SLC52A2, SLC5A6, SLC60A1, SLC60A2, SLC6A1, SLC6A8, SLC7A5, SLC8A1, SLC8A2, SLC9A2, SLC9A3, SLCO5A1, SLIT3, SLX4IP, SMAD1, SMAD5, SMAD6, SMARCD3, SMG6, SMOC1, SND1, SNX8, SORBS3, SORCS3, SOX5, SOX6, SP3, SPAG17, SPAG4, SPATA21, SPATA9, SPATS2L, SPECC1, SPESP1, SPMIP3, SPRY1, SQSTM1, SRCIN1, SREBF1, SRGAP2, SRGAP3, SRPK1, SS18, SSBP3, SSR1, SSTR5, SSUH2, STAC2, STAT6, STAU2, STC1, STK36, STKLD1, STON2, STPG4, STRA6, SUFU, SULF2, SULT2B1, SUN5, SVEP1, SYBU, SYCP1, SYT1, SYT11, SYT16, SYT2, SZRD1, TACC1, TACC2, TAF15, TAMALIN, TANC1, TAOK3, TBC1D17, TBC1D31, TBC1D5, TBCA, TBK1, TBKBP1, TBL3, TBX1, TBX19, TBX3, TBX5, TCF4, TCF7L1, TCP11L2, TEAD1, TENM1, TENM2, TENM4, TENT4B, TERT, TF, TFAP2A, TFAP2D, TFAP4, TFF1, TFF3, TGFB3, TGFBR2, TGIF1, THBS1, THEMIS, THSD4, TIAM1, TIPARP, TLE1, TLL2, TMCC1, TMED10, TMEM117, TMEM170B, TMEM179, TMEM182, TMEM255A, TMEM45A, TMEM52B, TMEM87A, TMTC2, TNIK, TNKS2, TNPO3, TNR, TNRC18, TNRC6B, TNRC6C, TNXB, TOB2, TPBG, TPPP, TRABD, TRAF3, TRAF4, TRAK1, TRAM2, TRDMT1, TRERF1, TRIB3, TRIM46, TRIM9, TRIO, TRO, TRPV2, TSHR, TSN, TSNARE1, TSPAN12, TSPAN2, TSPAN7, TTC16, TTC6, TTC7A, TTLL11, TTLL7, TUBB, TUBD1, TUBGCP2, TXNDC5, UAP1L1, UBA1, UBE2W, UBTD1, UBTF, UGP2, UNC5A, UPB1, UPK1A, UQCC1, UQCRC2, UXT, VANGL2, VASH1, VASN, VAV1, VCAN, VDAC3, VGLL4, VOPP1, VPS33A, VPS41, VPS53, VSNL1, VSTM2B, VTI1A, WASHC1, WASL, WDFY1, WDR89, WDR97, WFDC5, WNK3, WNT10A, WNT3, WNT3A, WNT4, WNT5A, WNT7A, WWC1, WWOX, XKR6, ZBTB16, ZBTB20, ZBTB22, ZBTB35, ZC2HC1A, ZC3H10, ZC3H18, ZCCHC17, ZDHHC9, ZFAND3, ZFAT, ZFHX3, ZFP92, ZFPM1, ZIC1, ZKSCAN3, ZMIZ1, ZMYND10, ZMYND8, ZNF311, ZNF326, ZNF362, ZNF366, ZNF423, ZNF511, ZNF511-PRAP1, ZNF532, ZNF534, ZNF536, ZNF638, ZNRD2, ZNRF3, ZSCAN31, ZSCAN5A
